Gene lists read by software from the paper's tables and supplementary files (Rummagene). Names were converted to human gene symbols, whatever the organism studied; row order is not kept.

Genes (40): ADAM28, ADCYAP1, ARFGAP3, ASB1, CARS2, CLDN23, CNNM1, COPS3, CPXM2, DCLK2, DEFB110, DEFB113, DEFB114, DISC1, FBXO36, GABBR2, HBB, HBE1, IFT54, INSC, JAG2, LRRC39, NR1I2, NRIP1, NT5M, OR1J2, OR51B2, OR51V1, OR52E2, OR52J3, PACSIN2, RAMP1, RPS19, SACK1G, SLC16A7, SLC5A10, SLC71A1, TRMT13, TTLL1, WFDC6
Column: pone.0068683.s001.xls-Table_S2-Associated_Gene_Name
Caption: segment of it was chosen as the intern control region. Primers (Table S7 in **File S1**)  File includes Tables S1–S8. Table S1: The detailed information of each CNVR identified in this study. Table S2: Annotation of genes in CNVRs detected in this study. Table S3: Gene Ontology of genes in CNVRs identified. Table S4: Pathway of genes in CNVRs identified. Table S5: QTLs harbored within or partially overlapped with identified CNVRs across the pig genome. Table S6: The CNVRs completely or partially overlapped genes in Online Mendelian Inheritance in Man annotations. Table S7: Information of the validated CNVRs and the primers used in quantitative PCR analyses. Table S8: Detail information between CNVRs detected in the study with those in the previous reports.(XLS)  Click here for additional data file

Paper: PMC3720780
